Source: Rummagene, which extracts columns of genes from supplementary tables. Genes are given as human symbols even where the study used another organism, and not in the table's order.

Genes (15): ALDH1L1 BST2 BTG3 FUBP3 KPNA2 PABPC4 PGAM5 POLM PRPF19 PTBP1 RALY RBM14 SHFL TARDBP ZNF219
Column: v1.xml-Table_1-Host_Restriction_Factor

Paper: PMC13609505
